Paper: PMC6450068
Source: Rummagene, which extracts columns of genes from supplementary tables. Genes are given as human symbols even where the study used another organism, and not in the table's order.

Column: fphar-10-00311.nxml--Gene
Caption: a panel of 23 genes encoding pro-inflammatory cytokines, chemokines, receptors, enzymes, and growth factors (**Table 4**)  List of screened pro-inflammatory genesIL-1βIL-2IL-6IL-15IL-17aCD40lgTNFαCCL2CCL4CCL7CCL8CXCL1∗CXCL6CXCL10CCR7CXCR4CTL4ACOX-2iNOSFGF2EGFTGFβEgr1
Genes (20): BCL2, CCL2, CCL4, CCL7, CCL8, CCR7, CD40LG, COL1A1, COL3A1, CTLA4, CXCL1, CXCL10, CXCL6, CXCR4, EGF, FGF2, IL15, IL2, IL6, MT-CO2

Column: fphar-10-00311.nxml--Short_name
Genes (15): CCL2, CCL4, CCL7, CCL8, CCR7, CXCL1, CXCL10, CXCL6, CXCR4, EGF, FGF2, IL15, IL2, IL6, PTGS2
